Paper: PMC8034964
Gene lists read by software from the paper's tables and supplementary files (Rummagene). Names were converted to human gene symbols, whatever the organism studied; row order is not kept.

Column: aging-13-202687-s003.doc-0-Gene
Caption: in BC and the corresponding normal samples using the ONCOMINE database (Figure 1 and **Supplementary Table 2**)
Genes (22): CLDN6, CLDN5, CLDN12, CLDN11, CLDN8, CLDN4, CLDN17, CLDN9, CLDN18, CLDN19, CLDN20, CLDN1, CLDN2, CLDN10, CLDN22, CLDN3, CLDN15, CLDN14, CLDN23, CLDN24, CLDN16, CLDN7
